Paper: PMC12223431
Gene lists read by software from the paper's tables and supplementary files (Rummagene). Names were converted to human gene symbols, whatever the organism studied; row order is not kept.

Column: main.nxml-Table_2-Gene
Genes (10): AKT1, MAPK3, BCL2, IL1B, IL6, MAPK1, CASP3, NFKBIA, TNF, RELA
